Paper: PMC9279158 (part 1 of 6)
Source: Rummagene, which extracts columns of genes from supplementary tables. Genes are given as human symbols even where the study used another organism, and not in the table's order.

Column: 41588_2022_1100_MOESM3_ESM.xlsx-Supplementary_Table_2-HALLMARK_MYC_TARGETS_V1
Caption: epithelial cells may be directly attributable to differences in DNA copy number. Of the 7**1**  Supplementary Table 1. Summary table of all GSEA and literature curated gene signatures analyzed across iCMS single-cell samples. Two-sided Wilcoxon rank-sum test with no correction was used to calculate all the P values. Supplementary Table 2. List of curated GSEA-Hallmarks gene signatures analyzed across iCMS single-cell samples. Supplementary Table 3. List of curated GSEA-KEGG gene signatures analyzed across iCMS single-cell samples. Supplementary Table 4. List of curated mutations related to MAPK gene signatures analyzed across iCMS single-cell samples. Supplementary Table 5. List of curated metabolism gene signatures analyzed across iCMS single-cell samples. Supplementary Table 6. List of curated Wnt/b-catenin pathway gene signatures analyzed across iCMS single-cell samples. Supplementary Table 7. List of curated TGFb pathway gene signatures analyzed across iCMS single-cell samples. Supplementary Table 8. List of curated other cancer-related pathways gene signatures analyzed across iCMS single-cell samples. Supplementary Table 9. List of curated histology and colon cell states gene signatures analyzed across iCMS single-cell samples. Supplementary Table 10. List of curated drug response gene signatures analyzed across iCMS single-cell samples. Supplementary Table 11. Top signaling interactions in NATMI differential signaling analysis. Two-sided Wilcoxon P values (with no correction) for testing difference in NATMI expression or specificity scores in i2 (n = 9) versus i3 (n = 5) in CRC-SG1 cohort are reported. Summary statistics of NATMI expression and specificity scores were computed for i2 and i3 and for comparisons between i2 and i3. Supplementary Table 12. Table summarizing all of the molecular and clinical features described in the study as analyzed over single-cell data and bulk data space. Supplementary Table 13. Patient metadata from five single-cell cohorts. Demographic (sex, age at recruitment), clinical (MSI status, site, sidedness, stage), mutational data (for BRAF, KRAS, TP53, APC, PIK3CA) and iCMS (called by transcriptome and inferCNV) for each patient in the single-cell dataset, and number of samples from LymphNode, Normal and Tumor profiled for each patient. wt, wild type; mut, mutated. Supplementary Table 14. List of all 715 iCMS marker genes (Figure 2F)
Genes (157): ABCE1 ACP1 AIMP2 APEX1 C1QBP CAD CANX CBX3 CCNA2 CCT2 CCT3 CCT4 CCT5 CCT7 CDC20 CDC45 CDK2 CDK4 CLNS1A CNBP COPS5 COX5A CSTF2 CUL1 CYC1 DDX18 DDX21 DEK EEF1B2 EIF1AX EIF2S1 EIF2S2 EIF3B EIF3D EIF3J EIF4E EIF4G2 EIF4H ETF1 EXOSC7 FBL G3BP1 GLO1 GNL3 GOT2 GSPT1 HDAC2 HDDC2 HDGF HNRNPA1 HNRNPA2B1 HNRNPA3 HNRNPD HNRNPR HPRT1 IFRD1 ILF2 IMPDH2 KPNA2 KPNB1 LDHA LSM2 LSM7 MAD2L1 MCM2 MCM4 MCM6 MCM7 MRPL23 MRPL9 MRPS18B MYC NAP1L1 NCBP1 NCBP2 NDUFAB1 NHP2 NME1 NOLC1 NOP16 NOP56 NPM1 ODC1 ORC2 PA2G4 PABPC1 PABPC4 PCBP1 PCNA PGK1 PHB1 PHB2 POLD2 POLE3 PPIA PPM1G PRDX4 PRPF31 PRPS2 PSMA1 PSMA2 PSMA4 PSMA7 PSMB3 PSMC4 PSMC6 PSMD14 PSMD3 PSMD7 PSMD8 PTGES3 PWP1 RACK1 RAN RANBP1 RFC4 RNPS1 RRM1 RRP9 RSL1D1 RUVBL2 SERBP1 SET SF3B3 SLC25A3 SMARCC1 SNRPA SNRPA1 SNRPB2 SNRPD2 SNRPD3 SNRPG SRM SRPK1 SRSF1 SRSF2 SRSF3 SRSF7 SSB SSBP1 STARD7 SYNCRIP TARDBP TCP1 TFDP1 TOMM70 TRIM28 TUFM UBA2 UBE2E1 UBE2L3 VBP1 VDAC1 VDAC3 XPOT XRCC6 YWHAQ

Column: 41588_2022_1100_MOESM3_ESM.xlsx-Supplementary_Table_2-HALLMARK_MYC_TARGETS_V2
Genes (41): AIMP2 BYSL CBX3 CDK4 DCTPP1 DDX18 EXOSC5 FARSA FASTKD4 GNL3 IMP4 LAS1L MCM4 MPHOSPH10 MRTO4 MYC NDUFAF4 NIP7 NOC4L NOLC1 NOP16 NOP56 NPM1 PA2G4 PHB1 PLK1 PPAN PRMT3 PUS1 RABEPK RCL1 RRP9 SLC19A1 SORD SUPV3L1 TCOF1 TFB2M TMEM97 UTP20 WDR43 WDR74

Column: 41588_2022_1100_MOESM3_ESM.xlsx-Supplementary_Table_2-HALLMARK_E2F_TARGETS
Genes (157): AK2 ASF1A ASF1B ATAD2 AURKA AURKB BIRC5 BRCA1 BRCA2 BRMS1L BUB1B CBX5 CCNB2 CCNE1 CDC20 CDC25A CDC25B CDCA3 CDK1 CDK4 CDKN1B CDKN3 CHEK1 CHEK2 CKS1B CKS2 CNOT9 CSE1L CTCF CTPS1 DCK DCTPP1 DDX39A DEK DIAPH3 DNMT1 DSCC1 DUT E2F8 EED EIF2S1 ESPL1 EXOSC8 EZH2 FASTKD4 GINS1 GINS3 GINS4 GSPT1 HMGA1 HMGB2 HMGB3 HMMR HNRNPD HUS1 ILF3 ING3 IPO7 JPT1 KIF22 KIF2C KIF4A KPNA2 LBR LIG1 LMNB1 LUC7L3 LYAR MAD2L1 MCM2 MCM3 MCM4 MCM6 MCM7 MELK MKI67 MLH1 MMS22L MRE11 MSH2 MYBL2 MYC NAP1L1 NBN NCAPD2 NME1 NOLC1 NOP56 NUDT21 NUP107 NUP153 NUP205 ORC2 ORC6 PA2G4 PAICS PAN2 PCNA PDS5B PHF5A PLK1 PLK4 PMS2 POLD1 POLD2 POLE POLE4 POP7 PPM1D PRDX4 PRIM2 PRKDC PRPS1 PSIP1 PTTG1 RACGAP1 RAD1 RAD21 RAD50 RAD51AP1 RAD51C RAN RANBP1 RBBP7 RFC1 RFC2 RFC3 RNASEH2A RPA2 RPA3 SLBP SMC1A SMC3 SMC6 SNRPB SPAG5 SPC25 SRSF1 SRSF2 SSRP1 STAG1 STMN1 SUV39H1 SYNCRIP TFRC TIMELESS TIPIN TMPO TOP2A TRIP13 UBE2T UNG WDR90 WEE1 XPO1 XRCC6 ZW10

Column: 41588_2022_1100_MOESM3_ESM.xlsx-Supplementary_Table_2-HALLMARK_OXIDATIVE_PHOSPHORYLATION
Genes (134): ABCB7 ACAA1 ACAA2 ACADSB ACAT1 AIFM1 ATP5F1B ATP5F1C ATP5F1E ATP5MC1 ATP5MC2 ATP5MC3 ATP5MF ATP5MG ATP5PB ATP5PD ATP6AP1 ATP6V0C ATP6V0E1 ATP6V1C1 ATP6V1E1 ATP6V1F ATP6V1G1 ATP6V1H BDH2 COX11 COX17 COX4I1 COX5A COX5B COX6A1 COX6B1 COX6C COX7A2L COX7B COXFA4 CPT1A CS CYC1 CYCS DECR1 DLAT DLD ETFB FDX1 FH GOT2 GPI GPX4 GRPEL1 HADHA HCCS HSD17B10 HTRA2 IDH3A IDH3B IDH3G IMMT ISCA1 ISCU LDHA LDHB LRPPRC MDH1 MDH2 MPC1 MRPL11 MRPL15 MRPL34 MRPS12 MRPS15 MRPS22 MRPS30 NDUFA1 NDUFA8 NDUFAB1 NDUFB2 NDUFB3 NDUFB5 NDUFB6 NDUFB7 NDUFB8 NDUFC2 NDUFS1 NDUFS2 NDUFS3 NDUFS6 NDUFS7 NDUFV1 NNT NQO2 OAT OPA1 PDHA1 PDHB PDHX PDK4 PDP1 PHB2 PHYH PMPCA POLR2F POR PRDX3 RHOT1 RHOT2 SDHB SDHC SDHD SLC25A12 SLC25A20 SLC25A3 SLC25A5 SLC25A6 SUCLA2 SUCLG1 SUPV3L1 SURF1 TIMM10 TIMM13 TIMM50 TIMM8B TIMM9 TOMM22 TOMM70 UQCR11 UQCRB UQCRC1 UQCRC2 UQCRFS1 UQCRQ VDAC1 VDAC2 VDAC3

Column: 41588_2022_1100_MOESM3_ESM.xlsx-Supplementary_Table_2-HALLMARK_UNFOLDED_PROTEIN_RESPONSE
Genes (57): ALDH18A1 ARFGAP1 ASNS ATP6V0D1 BANF1 CEBPB CEBPG CKS1B CNOT4 DCP1A DCP2 DDX10 DKC1 DNAJC3 EDC4 EEF2 EIF2S1 EIF4A3 EIF4E ERN1 EXOC2 EXOSC1 EXOSC2 EXOSC4 EXOSC5 FKBP14 FUS HERPUD1 IGFBP1 IMP3 KHSRP KIF5B LSM1 LSM4 NABP1 NFYA NFYB NHP2 NOLC1 NOP14 NOP56 NPM1 PAIP1 POP4 PREB PSAT1 RRP9 SDAD1 SKIC3 SLC7A5 SPCS1 STC2 TATDN2 TSPYL2 VEGFA XPOT YWHAZ

Column: 41588_2022_1100_MOESM3_ESM.xlsx-Supplementary_Table_2-HALLMARK_DNA_REPAIR
Genes (71): AAAS ADA ADRM1 AK3 APRT BCAP31 BOLA2 BRF2 CETN2 CLP1 DGUOK EIF1B ELL GPX4 GSDME GTF2F1 GTF2H1 GTF2H3 GTF2H5 GTF3C5 HPRT1 IMPDH2 ITPA MPC2 NCBP2 NELFCD NELFE NME1 NME4 NT5C3A NUDT21 NUDT9 PCNA PDE6G POLA1 POLB POLR1C POLR1D POLR2C POLR2D POLR2E POLR2F POLR2G POLR2I POLR2J POLR2K POLR3C POM121 PRIM1 RAE1 RALA RFC2 RFC3 RFC4 RPA3 SDCBP SNAPC5 SRSF6 SSRP1 STX3 TAF10 TAF1C TAF6 TAF9 TARBP2 TSG101 UMPS UPF3B USP11 VPS28 ZNF707

Column: 41588_2022_1100_MOESM3_ESM.xlsx-Supplementary_Table_2-HALLMARK_WNT_BETA_CATENIN_SIGNALING
Genes (25): ADAM17 AXIN1 AXIN2 CCND2 CTNNB1 CUL1 DKK1 DKK4 DVL2 HDAC11 HDAC2 HDAC5 HEY1 KAT2A LEF1 MYC NCOR2 NKD1 NOTCH1 NOTCH4 PSEN2 PTCH1 SKP2 TCF7 WNT6

Column: 41588_2022_1100_MOESM3_ESM.xlsx-Supplementary_Table_2-HALLMARK_EPITHELIAL_MESENCHYMAL_TRANSITION
Genes (108): ABI3BP ACTA2 ADAM12 ANPEP APLP1 BDNF BGN BMP1 CALU CAPG CD44 CD59 CDH11 COL11A1 COL12A1 COL16A1 COL1A1 COL1A2 COL3A1 COL5A1 COL5A2 COL5A3 COL6A2 COL6A3 COL7A1 COPA CTHRC1 CXCL6 DCN DPYSL3 ECM1 ECM2 EFEMP2 EMP3 ENO2 FAP FAS FBLN5 FBN1 FERMT2 FGF2 FMOD FSTL1 FSTL3 FUCA1 FZD8 GAS1 GJA1 GPC1 GREM1 IGFBP2 IGFBP3 IGFBP4 IL15 IL6 INHBA ITGA5 ITGAV ITGB1 ITGB5 LAMA1 LAMA2 LAMA3 LAMC2 LGALS1 LOXL1 LOXL2 LUM MATN2 MGP MMP1 MMP14 MMP2 MMP3 NID2 NNMT NOTCH2 NT5E NTM P3H1 PCOLCE PDGFRB PLOD1 PMP22 POSTN PPIB PRRX1 PRSS2 PTHLH QSOX1 SCG2 SDC1 SGCB SGCD SLC6A8 SLIT2 SPARC SPP1 TGFB1 THBS2 THY1 TIMP1 TNFRSF11B TPM1 VCAM1 VIM WIPF1 WNT5A

Column: 41588_2022_1100_MOESM3_ESM.xlsx-Supplementary_Table_2-HALLMARK_INTERFERON_GAMMA_RESPONSE
Genes (118): ADAR APOL6 B2M BANK1 BPGM BST2 C1R C1S CASP1 CASP3 CASP4 CASP7 CD274 CD40 CD69 CD74 CD86 CDKN1A CFH CIITA CMPK2 CXCL10 CXCL11 DDX60 DHX58 EIF4E3 FAS FCGR1A GBP4 GCH1 HERC6 HIF1A HLA-DMA HLA-DQA1 HLA-DRB1 ICAM1 IDO1 IFI27 IFI30 IFI35 IFI44 IFI44L IFIH1 IFITM2 IL10RA IL15 IL18BP IL4R IL6 IL7 IRF2 IRF7 IRF9 ISG15 ISG20 ISOC1 ITGB7 JAK2 LAP3 LATS2 LCP2 LGALS3BP LY6E LYSMD2 MX1 NFKB1 NLRC5 NMI OAS2 OAS3 OASL PARP12 PARP14 PDE4B PELI1 PFKP PLA2G4A PML PNP PSMB10 PSMB2 PSME1 PSME2 PTGS2 PTPN2 RAPGEF6 RIGI RIPK1 RNF31 RTP4 SAMD9L SECTM1 SERPING1 SLAMF7 SLC25A28 SOCS3 SP110 SPPL2A SSPN ST3GAL5 STAT1 STAT2 STAT3 STAT4 TAPBP TDRD7 TNFAIP2 TNFAIP6 TNFSF10 TRAFD1 TRIM14 TRIM21 TXNIP UBE2L6 UPP1 USP18 VCAM1 XAF1

Column: 41588_2022_1100_MOESM3_ESM.xlsx-Supplementary_Table_2-HALLMARK_GLYCOLYSIS
Genes (91): ABCB6 AGL AGRN AKR1A1 ALDH9A1 ALDOB ANG ANGPTL4 ARPP19 B3GAT3 B4GALT1 B4GALT2 B4GALT4 B4GALT7 BIK BPNT1 CACNA1H CAPN5 CD44 CHPF CHPF2 CHST2 CHST4 CHST6 COG2 COL5A1 COPB2 CTH CXCR4 DCN DEPDC1 DSC2 EGLN3 ENO1 ENO2 ERO1A EXT1 FAM162A FBP2 FUT8 GAL3ST1 GFPT1 GLRX GMPPA GMPPB GNE GOT1 GPC1 GPC3 GYS1 HDLBP HK2 IDUA ISG20 KDELR3 LHPP ME1 ME2 MIF MIOX MPI NASP NDST3 NDUFV3 NOL3 NT5E P4HA1 P4HA2 PAM PFKP PGAM1 PKM PLOD1 PPFIA4 PPP2CB PYGL QSOX1 SAP30 SDC1 SDC2 SDC3 SLC16A3 SLC35A3 SOD1 SOX9 SRD5A3 STC1 TFF3 TGFA TPBG TPST1

Column: 41588_2022_1100_MOESM3_ESM.xlsx-Supplementary_Table_2-HALLMARK_APICAL_JUNCTION
Genes (113): ACTA1 ACTG2 ACTN1 ADAM15 ADAM9 ALOX15B AMH AMIGO1 AMIGO2 ARHGEF6 B4GALT1 BAIAP2 BMP1 CALB2 CAP1 CD209 CD274 CD276 CD34 CD86 CD99 CDH11 CDH15 CDH3 CERCAM CLDN14 CLDN18 CLDN7 CLDN8 COL16A1 COL17A1 CRAT CRB3 CTNNA1 CTNND1 CX3CL1 DLG1 EPB41L2 EVL FBN1 FLNC FSCN1 FYB1 GAMT GNAI1 GNAI2 HRAS ICAM1 ICAM2 ICAM5 INPPL1 ITGA10 ITGA2 ITGA3 ITGB1 ITGB4 LAMA3 LAMB3 LAMC2 LDLRAP1 LIMA1 MAPK11 MDK MMP2 MMP9 MPZL1 MYH10 MYH9 MYL12B NECTIN1 NECTIN2 NECTIN3 NECTIN4 NEXN NF1 NF2 NHERF4 NLGN2 NLGN3 NRAP NRTN PALS1 PARD6G PBX2 PCDH1 PECAM1 PFN1 PIK3CB PIK3R3 PKD1 PTEN RAC2 RHOF RRAS SDC3 SLIT2 SPEG TAOK2 THBS3 THY1 TIAL1 TJP1 TNFRSF11B TRAF1 TSPAN4 TUBG1 VASP VCAM1 VCL WASL WNK4 YWHAH ZYX

Column: 41588_2022_1100_MOESM3_ESM.xlsx-Supplementary_Table_2-HALLMARK_INFLAMMATORY_RESPONSE
Genes (145): ABI1 ACVR2A ADM ADORA2B AHR AQP9 ATP2A2 ATP2B1 ATP2C1 AXL BDKRB1 BST2 C3AR1 CALCRL CCL17 CCL2 CCL22 CCL24 CCR7 CD14 CD40 CD48 CD55 CD69 CD70 CD82 CDKN1A CHST2 CSF1 CSF3 CX3CL1 CXCL10 CXCL11 CXCL6 CXCL8 CXCL9 CXCR6 CYBB DCBLD2 EBI3 EIF2AK2 EMP3 F3 FFAR2 FPR1 FZD5 GABBR1 GCH1 GNA15 GNAI3 GP1BA GPC3 GPR132 GPR183 HBEGF HIF1A HPN HRH1 ICAM1 ICAM4 ICOSLG IFNAR1 IFNGR2 IL10 IL10RA IL15 IL15RA IL18 IL18R1 IL1A IL1B IL1R1 IL2RB IL4R IL6 INHBA IRF1 IRF7 ITGA5 ITGB8 KCNJ2 KIF1B LAMP3 LCK LCP2 LDLR LIF LPAR1 LTA LY6E LYN MARCO MMP14 MSR1 MXD1 NFKB1 NFKBIA NLRP3 NMI OLR1 OSM OSMR P2RX4 PCDH7 PDE4B PDPN PLAUR PSEN1 PTAFR PTGER2 PTGER4 PTGIR PTPRE RAF1 RASGRP1 RELA RGS1 RGS16 RHOG RNF144B RTP4 SCARF1 SCN1B SELENOS SELL SEMA4D SGMS2 SLAMF1 SLC1A2 SLC28A2 SLC31A1 SLC4A4 SLC7A2 SPHK1 STAB1 TAPBP TIMP1 TLR1 TLR2 TLR3 TNFAIP6 TNFSF10 TNFSF15 TNFSF9 TPBG

Column: 41588_2022_1100_MOESM3_ESM.xlsx-Supplementary_Table_2-HALLMARK_MITOTIC_SPINDLE
Genes (123): ABL1 ABR AKAP13 ALMS1 ALS2 ANLN APC ARF6 ARFIP2 ARHGAP10 ARHGAP27 ARHGAP29 ARHGAP4 ARHGAP5 ARHGEF11 ARHGEF12 ARHGEF2 ARHGEF3 ARL8A ATG4B BCAR1 BCR CAPZB CCDC88A CD2AP CDC27 CDC42 CDC42BPA CDC42EP1 CDC42EP2 CDC42EP4 CDK1 CDK5RAP2 CENPE CEP131 CEP192 CLIP1 CNTRL CNTROB CTTN DLG1 DLGAP5 DST DYNC1H1 ECT2 EPB41 EPB41L2 EZR FBXO5 FGD4 FGD6 FLNB FSCN1 GEMIN4 GSN KIF11 KIF1B KIF22 KIF23 KIF2C KLC1 KPTN LLGL1 LMNB1 MAP1S MAP3K11 MARK4 MYH10 MYH9 MYO1E MYO9B NCK1 NDC80 NEDD9 NEK2 NF1 NIN NOTCH2 NUMA1 NUSAP1 PAFAH1B1 PALLD PCGF5 PCM1 PCNT PDLIM5 PIF1 PKD2 PLEKHG2 PRC1 PXN RAB3GAP1 RABGAP1 RALBP1 RANBP9 RAPGEF6 RASA2 RASAL2 RFC1 RHOF RICTOR ROCK1 SAC3D1 SASS6 SMC4 SORBS2 SOS1 SPTBN1 SUN2 SYNPO TAOK2 TBCD TIAM1 TLK1 TUBA4A TUBGCP2 TUBGCP5 TUBGCP6 VCL WASF1 WASF2 WASL YWHAE

Column: 41588_2022_1100_MOESM3_ESM.xlsx-Supplementary_Table_2-HALLMARK_UV_RESPONSE_DN
Genes (84): ABCC1 ADGRL2 AGGF1 ANXA2 ANXA4 APBB2 ATP2B1 ATP2B4 ATP2C1 BCKDHB BDNF BHLHE40 CACNA1A CAP2 CAV1 CDC42BPA CDON CELF2 CITED2 COL11A1 COL1A1 COL1A2 COL3A1 COL5A2 DBP DDAH1 DLC1 DLG1 DUSP1 DYRK1A EFEMP1 ERBB2 F3 FBLN5 FHL2 FYN FZD2 GCNT1 GJA1 GRK5 IGFBP5 INPP4B KCNMA1 KIT LAMC1 LDLR LPAR1 MGLL NEK7 NFKB1 NIPBL NOTCH2 NRP1 PDGFRB PDLIM5 PEX14 PIAS3 PIK3CD PIK3R3 PMP22 PRDM2 PRKAR2B PRKCA PTEN PTPN21 PTPRM RASA2 RBPMS RGS4 RXRA SCAF8 SCN8A SDC2 SIPA1L1 SLC67A1 SMAD3 SNAI2 SYNE1 TENT4A TFPI TJP1 WDR37 YTHDC1 ZMIZ1

Column: 41588_2022_1100_MOESM3_ESM.xlsx-Supplementary_Table_2-HALLMARK_ESTROGEN_RESPONSE_EARLY
Genes (92): ABCA3 ABHD2 ABLIM1 ADCY9 AFF1 ALDH3B1 AQP3 AR ARL3 B4GALT1 BAG1 BCL2 BLVRB CA12 CALB2 CANT1 CBFA2T3 CD44 CELSR1 CELSR2 CLDN7 CLIC3 CYP26B1 DHRS2 DLC1 EGR3 ENDOD1 FCMR FDFT1 FHL2 FKBP5 FLNB FOS FRK GFRA1 GJA1 IL6ST INPP5F ITPK1 JAK2 KDM4B KLF4 KLK10 KRT13 KRT19 LAD1 LRIG1 MAPT MAST4 MICB MLPH MREG MSMB MUC1 MYOF NBL1 NRIP1 PAPSS2 PODXL RAB31 RAPGEFL1 RASGRP1 RBBP8 RET RHOBTB3 SCNN1A SEC14L2 SEMA3B SH3BP5 SLC1A1 SLC1A4 SLC24A3 SLC27A2 SLC37A1 SLC39A6 SLC7A2 SNX24 SYNGR1 SYT12 TFAP2C TFF1 TFF3 THSD4 TIAM1 TIPARP TMPRSS3 TPBG TTC39A UGCG WWC1 XBP1 ZNF185

Column: 41588_2022_1100_MOESM3_ESM.xlsx-Supplementary_Table_2-HALLMARK_COMPLEMENT
Genes (70): ADAM9 ADRA2B ANG ANXA5 APOBEC3F APOBEC3G C1QA C1QC C1R C1S C3 C4BPB CA2 CALM3 CASP10 CASP3 CASP4 CASP7 CASP9 CBLB CD55 CFH CLU CR2 CSRP1 CTSO DOCK10 DPP4 EHD1 ERAP2 F3 F5 FYN GNAI2 GNB4 GP9 GPD2 GZMK IRF2 IRF7 ITGAM JAK2 KCNIP3 KLK1 KLKB1 KYNU LCK LGMN LIPA LYN MAFF ME1 MMP13 MMP14 PCSK9 PFN1 PLA2G4A PLAT PPP2CB RASGRP1 S100A13 SERPINA1 SERPINB2 SH2B3 SPOCK2 TIMP2 USP14 XPNPEP1 ZEB1 ZFPM2

Column: 41588_2022_1100_MOESM3_ESM.xlsx-Supplementary_Table_2-HALLMARK_INTERFERON_ALPHA_RESPONSE
Genes (58): ADAR B2M BST2 C1S CASP1 CD74 CMPK2 CSF1 CXCL10 CXCL11 DDX60 DHX58 GBP2 GBP4 GMPR HERC6 IFI27 IFI35 IFI44 IFI44L IFIH1 IFITM2 IL15 IL4R IL7 IRF2 IRF7 IRF9 ISG15 ISG20 LAMP3 LAP3 LGALS3BP LY6E MOV10 MX1 NMI OASL PARP12 PARP14 PARP9 PSME1 PSME2 RTP4 SAMD9 SAMD9L SLC25A28 SP110 STAT2 TDRD7 TENT5A TRAFD1 TRIM14 TRIM5 TXNIP UBA7 UBE2L6 USP18

Column: 41588_2022_1100_MOESM3_ESM.xlsx-Supplementary_Table_2-HALLMARK_COAGULATION
Genes (43): ADAM9 ANG ANXA1 ARF4 BMP1 C1R C1S C3 C8G CAPN2 CAPN5 CASP9 CFD CFH CFI CLU CRIP2 CSRP1 CTSE CTSK CTSO DPP4 F3 FURIN FYN GDA GP9 GSN HPN KLKB1 MAFF MMP1 MMP14 MMP2 MMP7 P2RY1 PLAT RAPGEF3 S100A13 SERPINA1 SERPINB2 SH2B2 SPARC

Column: 41588_2022_1100_MOESM3_ESM.xlsx-Supplementary_Table_2-HALLMARK_ESTROGEN_RESPONSE_LATE
Genes (56): ABCA3 AFF1 AGR2 ALDH3A2 ALDH3B1 ATP2B4 BAG1 BCL2 BLVRB CA12 CA2 CACNA2D2 CAV1 CD44 CYP26B1 DNAJC12 FRK HOMER2 IL6ST IMPA2 ISG20 JAK1 JAK2 KLF4 KLK10 KLK11 KRT13 KRT19 LAMC2 LARGE1 MICB MYOF NBL1 NMU NRIP1 PAPSS2 PRKAR2B RAB31 RBBP8 SCNN1A SEMA3B SERPINA1 SLC24A3 ST6GALNAC2 STIL TFF1 TFF3 TIAM1 TMPRSS3 TPBG TRIM29 TSPAN13 UGDH UNC13B XBP1 XRCC3

Column: 41588_2022_1100_MOESM3_ESM.xlsx-Supplementary_Table_2-HALLMARK_PANCREAS_BETA_CELLS
Genes (20): ABCC8 DPP4 GCG INSM1 ISL1 LMO2 MAFB NEUROG3 NKX2-2 PAK3 PAX4 PAX6 PCSK1 SCGN SEC11A SRP9 SRPRB SST STXBP1 SYT13

Column: 41588_2022_1100_MOESM3_ESM.xlsx-Supplementary_Table_2-HALLMARK_MYOGENESIS
Genes (83): ABLIM1 ACSL1 ADAM12 ADCY9 AEBP1 AGL AGRN AK1 APOD APP ATP2A1 BAG1 BDKRB2 CACNA1H CDKN1A CFD CHRNB1 CLU COL15A1 COL1A1 COL3A1 COL6A2 COL6A3 COX7A1 CRAT CTF1 DMPK EIF4A2 EPHB3 FDPS FGF2 FKBP1B FLII GAA GNAO1 GSN IGFBP3 IGFBP7 ITGA7 ITGB1 ITGB4 ITGB5 KIFC3 KLF5 LAMA2 LARGE1 LPIN1 MAPK12 MB MEF2A MEF2D MRAS MYBPC3 MYH3 MYH9 MYO1C MYOM1 NCAM1 OCEL1 PDE4DIP PDLIM7 PICK1 PLXNB2 PPFIA4 PTGIS PYGM RIT1 SGCA SGCD SLC6A8 SOD3 SPARC SPDEF SPEG SPHK1 SSPN TCAP TGFB1 TNNI2 TNNT1 TNNT2 TPM3 WWTR1

Column: 41588_2022_1100_MOESM3_ESM.xlsx-Supplementary_Table_2-HALLMARK_HEME_METABOLISM
Genes (98): ABCB6 ADD1 ADIPOR1 AGPAT4 ALDH1L1 ALDH6A1 ANK1 AQP3 ARHGEF12 ATG4A ATP6V0A1 BACH1 BCAM BLVRA BLVRB BMP2K BNIP3L BPGM BTRC C3 CA1 CA2 CAST CDC27 CLCN3 CLIC2 CPOX CTNS CTSB CTSE DAAM1 DCAF11 DCUN1D1 DMTN E2F2 ELL2 ENDOD1 EPB41 EPOR ERMAP FBXO34 FECH FN3K FOXJ2 GLRX5 GYPC HBB IGSF3 KAT2B KHNYN KLF3 LMO2 LPIN2 LRP10 MAP2K3 MARK3 MBOAT2 MFHAS1 MGST3 MINPP1 MOCOS NCOA4 NEK7 NFE2L1 OSBP2 P4HA2 PDZK1IP1 PICALM PIGQ PPP2R5B PSMD9 RAP1GAP RBM5 RHCE RIOK3 RNF123 RNF19A SEC14L1 SIDT2 SLC25A37 SLC6A8 SLC7A11 SNCA SPTB SYNJ1 TENT5C TFRC TMEM9B TNRC6B TRAK2 TRIM10 TRIM58 UCP2 UROD UROS USP15 XK XPO7

Column: 41588_2022_1100_MOESM3_ESM.xlsx-Supplementary_Table_2-HALLMARK_HYPOXIA
Genes (82): ALDOB AMPD3 ANGPTL4 ANXA2 B4GALNT2 BCL2 BGN BNIP3L CA12 CAV1 CAVIN1 CAVIN3 CCNG2 CDKN1A CHST2 CHST3 COL5A1 CP CSRP2 CXCR4 DCN EDN2 ENO1 ENO2 ERO1A ETS1 EXT1 F3 FAM162A FOS FOSL2 GAA GAPDH GBE1 GCNT2 GLRX GPC1 GPC3 GYS1 HDLBP HEXA HK1 HK2 HS3ST1 IL6 INHA ISG20 KDELR3 LARGE1 LXN MAFF MIF MYH9 NAGK NEDD4L NOCT P4HA1 P4HA2 PAM PDK1 PFKFB3 PFKL PFKP PGM1 PLAC8 PPARGC1A PPFIA4 PYGM S100A4 SAP30 SDC2 SDC3 SLC25A1 SLC2A5 SRPX STC1 TGFB3 TIPARP TMEM45A TPBG TPD52 XPNPEP1

Column: 41588_2022_1100_MOESM3_ESM.xlsx-Supplementary_Table_2-HALLMARK_APOPTOSIS
Genes (59): ADD1 ANXA1 APP BCL10 BCL2L2 BGN BIK BMP2 BNIP3L CASP1 CASP3 CASP4 CASP7 CASP9 CAV1 CD14 CD2 CD44 CDKN1A CLU CTH CYLD DAP DCN DPYD EGR3 ENO2 ERBB2 F2R FAS FDXR FEZ1 GCH1 GNA15 GSN GSR GUCY2D IGFBP6 IL18 IL1A IL1B IL6 ISG20 LMNA LUM MMP2 NEDD9 PDGFRB PLAT PPP2R5B PPP3R1 PSEN1 RETSAT RNASEL ROCK1 SOD1 TIMP2 TSPO TXNIP

Column: 41588_2022_1100_MOESM3_ESM.xlsx-Supplementary_Table_2-HALLMARK_ANDROGEN_RESPONSE
Genes (37): ABHD2 ACTN1 AKT1 ALDH1A3 B2M B4GALT1 BMPR1B CDK6 DHCR24 ELL2 GSR HMGCR HOMER2 INPP4B IQGAP2 ITGAV KLK3 KRT19 LIFR LMAN1 MAK MYL12A NKX3-1 PDLIM5 PGM3 PIAS1 PTPN21 SEC24D SPCS3 SPDEF SRP19 STEAP4 STK39 TNFAIP8 TPD52 UAP1 VAPA

Column: 41588_2022_1100_MOESM3_ESM.xlsx-Supplementary_Table_2-HALLMARK_TNFA_SIGNALING_VIA_NFKB
Genes (120): ATF3 ATP2B1 B4GALT1 BCL3 BCL6 BHLHE40 BIRC2 BIRC3 BMP2 BTG1 BTG3 CCL2 CCL4 CCNL1 CD44 CD69 CDKN1A CFLAR CLCF1 CSF1 CSF2 CXCL10 CXCL11 CXCL6 DNAJB4 DRAM1 DUSP1 DUSP4 DUSP5 EGR1 EGR2 EGR3 EHD1 F2RL1 F3 FOS FOSB FOSL2 FUT4 GADD45A GCH1 GEM GFPT2 GPR183 HES1 ICAM1 ICOSLG IER5 IFIH1 IFNGR2 IL18 IL1A IL1B IL23A IL6 IL6ST INHBA JUN KDM6B KLF2 KLF4 KLF9 KYNU LAMB3 LDLR LIF LITAF MAFF MAP2K3 MCL1 MSC MXD1 NFIL3 NFKB1 NFKB2 NINJ1 NR4A1 NR4A2 NR4A3 OLR1 PDE4B PDLIM5 PER1 PFKFB3 PHLDA1 PHLDA2 PLAUR PLK2 PTGER4 PTGS2 PTPRE REL RELB RIGI RNF19B SERPINB2 SERPINB8 SIK1 SLC16A6 SMAD3 SNN SOCS3 SPHK1 SPSB1 STAT5A TANK TGIF1 TIPARP TLR2 TNFAIP2 TNFAIP6 TNFAIP8 TNFSF9 TNIP1 TNIP2 TRAF1 TRIP10 TUBB2A YRDC ZC3H12A

Column: 41588_2022_1100_MOESM3_ESM.xlsx-Supplementary_Table_2-HALLMARK_PROTEIN_SECRETION
Genes (57): ADAM10 ANP32E AP1G1 AP2B1 AP2M1 AP2S1 AP3B1 AP3S1 ARCN1 ARF1 ARFGAP3 ARFIP1 ATP1A1 CAV2 CD63 CLCN3 CLTC COG2 COPB1 COPB2 CTSC DST GALC GBF1 GOLGA4 GOSR2 KIF1B LMAN1 MAPK1 MON2 NAPG PAM PPT1 RAB14 RAB5A RER1 SCAMP1 SEC22B SEC24D SEC31A SGMS1 SH3GL2 SNAP23 SOD1 SSPN STX12 STX7 TMED10 TMED2 TMX1 TOM1L1 TPD52 TSPAN8 USO1 VAMP4 VPS45 VPS4B

Column: 41588_2022_1100_MOESM3_ESM.xlsx-Supplementary_Table_2-HALLMARK_IL2_STAT5_SIGNALING
Genes (56): AGER AHNAK AHR ALCAM APLP1 BCL2 BMP2 CA2 CASP3 CD44 CDCP1 CKAP4 COL6A1 CSF1 ECM1 EOMES ETFBKMT FURIN GBP4 GLIPR2 HIPK2 HK2 HOPX IKZF2 IL10RA IL18R1 IL1R2 ITGAV LCLAT1 LIF LRRC8C MAFF MAPKAPK2 MUC1 MYO1C MYO1E NRP1 NT5E P2RX4 P4HA1 PNP PTGER2 RABGAP1L RHOH SCN9A SERPINB6 SMPDL3A SOCS2 SPP1 SPRED2 ST3GAL4 SWAP70 TIAM1 TNFSF11 TWSG1 XBP1

Column: 41588_2022_1100_MOESM3_ESM.xlsx-Supplementary_Table_2-HALLMARK_KRAS_SIGNALING_DN
Genes (49): ALOX12B BMPR1B C5 CACNA1F CAPN9 CDH16 CLDN8 CLPS COPZ2 CPB1 CPEB3 DLK2 EDN2 EGF ENTPD7 GP2 GPR3 GPRC5C HTR1D IDUA IGFBP2 INSL5 KCNE2 KLK7 KRT13 MFSD6 MX1 MYOT NR4A2 NTF3 P2RX6 PAX4 PRODH RGS11 RIBC2 SERPINB2 SHOX2 SIDT1 SLC16A7 SLC25A23 SLC6A14 SPRR3 SPTBN2 TENT5C TFF2 TGM1 UGT2B17 UPK3B ZC2HC1C

Column: 41588_2022_1100_MOESM3_ESM.xlsx-Supplementary_Table_2-HALLMARK_FATTY_ACID_METABOLISM
Genes (60): ACADM ACADS ACADVL ACO2 ACSL1 ACSM3 ADIPOR2 ALDH1A1 ALDH3A1 ALDH3A2 ALDH9A1 AQP7 BCKDHB BLVRA BMPR1B CA2 CBR3 CD1D CPOX CPT2 CRAT CRYZ D2HGDH DHCR24 DLST ECH1 ECHS1 ECI1 ECI2 EHHADH ENO2 EPHX1 ERP29 ETFDH FABP2 GPD2 GSTZ1 HADHB HIBCH HMGCS1 KMT5A LGALS1 LTC4S MAOA MCEE ME1 MGLL MIF OSTC PSME1 PTPRG RDH11 RDH16 RETSAT SDHA UBE2L6 UGDH UROD VNN1 YWHAH

Column: 41588_2022_1100_MOESM3_ESM.xlsx-Supplementary_Table_2-HALLMARK_P53_PATHWAY
Genes (109): ABCC5 ABHD4 AEN AK1 ALOX15B APAF1 APP ATF3 BAIAP2 BAK1 BAX BMP2 BTG1 CASP1 CCNG1 CCNK CCP110 CD82 CDH13 CDKN1A CDKN2A CDKN2AIP CDKN2B CGRRF1 CLCA2 CTSD DDB2 DEF6 DGKA DRAM1 EPHA2 EPHX1 EPS8L2 F2R FAM162A FAS FBXW7 FDXR FOS FUCA1 GADD45A GM2A HEXIM1 HINT1 HRAS IER5 IFI30 IL1A ITGB4 JAG2 JUN KIF13B KLF4 KLK8 LIF MDM2 MKNK2 MXD1 MXD4 NUPR1 PHLDA3 PIDD1 PITPNC1 PLK2 PLK3 PLXNB2 POLH PPM1D PRMT2 PTPN14 PTPRE RAD9A RALGDS RAP2B RETSAT RGS16 RHBDF2 RNF19B RRAD RXRA S100A10 S100A4 SDC1 SEC61A1 SERPINB5 SFN SLC35D1 SLC7A11 SP1 SPHK1 ST14 STEAP3 STOM TAX1BP3 TCN2 TGFA TGFB1 TM7SF3 TNFSF9 TP53 TP63 TRAF4 TRAFD1 TXNIP UPP1 VWA5A WRAP73 XPC ZMAT3

Column: 41588_2022_1100_MOESM3_ESM.xlsx-Supplementary_Table_3-KEGG_SPLICEOSOME
Genes (90): ALYREF BUD31 CDC40 CDC5L CHERP CRNKL1 CTNNBL1 CWC15 DDX23 DDX46 DDX5 DHX16 DHX38 DHX8 EFTUD2 EIF4A3 HNRNPA1 HNRNPA1L2 HNRNPA3 HNRNPK HNRNPM ISY1 LSM2 LSM3 LSM4 LSM5 LSM6 LSM7 LSM8 MAGOH MAGOHB NCBP1 NCBP2 PCBP1 PLRG1 PPIH PPIL1 PQBP1 PRPF18 PRPF19 PRPF3 PRPF38A PRPF38B PRPF4 PRPF40A PRPF40B PRPF6 PUF60 RBM17 RBM22 RBMX SART1 SF3A2 SF3A3 SF3B2 SF3B3 SF3B5 SF3B6 SLU7 SMNDC1 SNRNP200 SNRPA SNRPA1 SNRPB SNRPB2 SNRPC SNRPD2 SNRPD3 SNRPE SNRPF SNRPG SNU13 SNW1 SRSF1 SRSF2 SRSF3 SRSF6 SRSF7 SRSF8 SYF2 TCERG1 THOC2 THOC3 TRA2A U2AF2 U2SURP USP39 WBP11 XAB2 ZMAT2

Column: 41588_2022_1100_MOESM3_ESM.xlsx-Supplementary_Table_3-KEGG_PROTEASOME
Genes (34): IFNG POMP PSMA1 PSMA2 PSMA3 PSMA4 PSMA5 PSMA7 PSMB1 PSMB3 PSMB4 PSMB5 PSMB7 PSMB8 PSMB9 PSMC1 PSMC2 PSMC3 PSMC4 PSMC5 PSMC6 PSMD11 PSMD12 PSMD13 PSMD14 PSMD2 PSMD3 PSMD4 PSMD6 PSMD7 PSMD8 PSME3 PSMF1 SEM1

Column: 41588_2022_1100_MOESM3_ESM.xlsx-Supplementary_Table_3-KEGG_RNA_POLYMERASE
Genes (18): POLR1A POLR1B POLR1C POLR1D POLR1E POLR2C POLR2D POLR2E POLR2F POLR2G POLR2I POLR2J POLR2K POLR3A POLR3C POLR3F POLR3H POLR3K

Column: 41588_2022_1100_MOESM3_ESM.xlsx-Supplementary_Table_3-KEGG_CELL_CYCLE; 41588_2022_1100_MOESM3_ESM.xlsx-Supplementary_Table_8-KEGG_CELL_CYCLE
Genes (76): ANAPC1 ANAPC10 ANAPC11 ANAPC13 ANAPC4 ANAPC5 ANAPC7 ATR BUB1 CCNA2 CCNB1 CCNB2 CCND1 CCND2 CCND3 CCNE1 CCNE2 CCNH CDC16 CDC23 CDC25A CDC25B CDC25C CDC26 CDK2 CDK4 CDK7 CDKN1B CDKN2D CHEK1 CHEK2 CREBBP CUL1 DBF4 E2F1 E2F3 E2F4 E2F5 ESPL1 GADD45B GSK3B HDAC2 MAD2L1 MCM2 MCM3 MCM4 MCM6 MCM7 MYC ORC2 ORC3 ORC4 ORC5 ORC6 PCNA PKMYT1 PLK1 PRKDC PTTG1 RAD21 RB1 RBL1 RBL2 SKP1 SKP2 SMC1A SMC3 STAG2 TFDP1 TFDP2 TGFB2 TTK YWHAB YWHAG YWHAQ YWHAZ

Column: 41588_2022_1100_MOESM3_ESM.xlsx-Supplementary_Table_3-KEGG_BASAL_TRANSCRIPTION_FACTORS
Genes (24): GTF2B GTF2E1 GTF2F1 GTF2F2 GTF2H1 GTF2H3 GTF2H4 GTF2IRD1 STON1 TAF1 TAF10 TAF11 TAF12 TAF2 TAF4 TAF4B TAF5 TAF6 TAF7 TAF7L TAF9 TAF9B TBP TBPL1

Column: 41588_2022_1100_MOESM3_ESM.xlsx-Supplementary_Table_3-KEGG_RNA_DEGRADATION
Genes (45): C1D CNOT1 CNOT10 CNOT2 CNOT4 CNOT6L CNOT7 CNOT8 CNOT9 DCP1A DCP1B DCP2 DIS3 EDC3 EDC4 ENO3 EXOSC1 EXOSC2 EXOSC3 EXOSC4 EXOSC5 EXOSC6 EXOSC7 EXOSC8 EXOSC9 LSM1 LSM2 LSM3 LSM4 LSM5 LSM6 LSM7 LSM8 MPHOSPH6 PAPOLA PAPOLG PARN PATL1 PNPT1 SKIC2 SKIC3 SKIC8 TENT4A XRN2 ZCCHC7

Column: 41588_2022_1100_MOESM3_ESM.xlsx-Supplementary_Table_3-KEGG_AMINOACYL_TRNA_BIOSYNTHESIS
Genes (14): AARS2 CARS2 DARS2 EARS2 FARS2 FARSA FARSB HARS2 LARS2 MARS2 NARS2 PARS2 RARS2 YARS2

Column: 41588_2022_1100_MOESM3_ESM.xlsx-Supplementary_Table_3-KEGG_DNA_REPLICATION
Genes (26): LIG1 MCM2 MCM3 MCM4 MCM6 MCM7 PCNA POLA1 POLD1 POLD2 POLE POLE3 POLE4 PRIM1 PRIM2 RFC2 RFC3 RFC4 RFC5 RNASEH1 RNASEH2A RNASEH2B RNASEH2C RPA3 RPA4 SSBP1

Column: 41588_2022_1100_MOESM3_ESM.xlsx-Supplementary_Table_3-KEGG_NUCLEOTIDE_EXCISION_REPAIR
Genes (33): CCNH CDK7 CETN2 CUL4A CUL4B DDB1 GTF2H1 GTF2H2 GTF2H3 GTF2H4 GTF2H5 LIG1 MNAT1 PCNA POLD1 POLD2 POLE POLE2 POLE3 POLE4 RAD23A RAD23B RBX1 RFC1 RFC2 RFC3 RFC4 RFC5 RPA2 RPA3 RPA4 XPA XPC

Column: 41588_2022_1100_MOESM3_ESM.xlsx-Supplementary_Table_3-KEGG_FOCAL_ADHESION
Genes (98): ACTN1 AKT1 ARHGAP5 BAD BCAR1 BCL2 BIRC2 BIRC3 BRAF CAPN2 CAV1 CAV2 CDC42 COL11A1 COL11A2 COL1A1 COL1A2 COL3A1 COL5A1 COL5A2 COL5A3 COL6A1 COL6A2 COL6A3 CRK DIAPH1 DOCK1 EGF ERBB2 FLNB FLNC FYN ITGA1 ITGA10 ITGA3 ITGA5 ITGA6 ITGA7 ITGAV ITGB1 ITGB4 ITGB5 ITGB6 ITGB7 ITGB8 LAMA1 LAMA2 LAMA3 LAMA5 LAMB1 LAMB2 LAMB3 LAMC2 MAP2K1 MAPK1 MAPK10 MAPK3 MAPK8 MYL12A MYL12B MYL5 PAK3 PAK6 PDGFC PDGFD PDGFRA PDGFRB PIK3CB PIK3CD PIK3CG PIK3R1 PIK3R2 PIK3R3 PIP5K1C PRKCB PRKCG PTEN PXN RAC2 RAC3 RAF1 RAP1A RAPGEF1 ROCK1 SHC2 SHC4 SOS1 SOS2 SPP1 THBS2 THBS3 TLN1 TLN2 TNXB VASP VAV1 VCL ZYX

Column: 41588_2022_1100_MOESM3_ESM.xlsx-Supplementary_Table_3-KEGG_ECM_RECEPTOR_INTERACTION
Genes (38): AGRN CD44 COL11A1 COL1A1 COL1A2 COL3A1 COL5A2 COL5A3 COL6A1 COL6A2 COL6A3 DAG1 GP9 ITGA1 ITGA10 ITGA3 ITGA5 ITGA6 ITGA7 ITGAV ITGB1 ITGB4 ITGB5 ITGB6 ITGB7 ITGB8 LAMA1 LAMA2 LAMA3 LAMB2 LAMB3 LAMC2 SDC1 SDC2 SDC3 SPP1 THBS3 TNXB

Column: 41588_2022_1100_MOESM3_ESM.xlsx-Supplementary_Table_3-KEGG_MAPK_SIGNALING_PATHWAY
Genes (157): AKT1 ATF2 ATF4 BDNF BRAF CACNA1A CACNA1B CACNA1C CACNA1F CACNA1H CACNA1I CACNA2D1 CACNA2D2 CACNA2D3 CACNB1 CACNB2 CACNB3 CACNB4 CASP3 CD14 CDC42 CHP1 CHUK CRK DUSP1 DUSP10 DUSP2 DUSP4 DUSP5 DUSP7 DUSP8 DUSP9 ECSIT EGF ELK4 FAS FGF11 FGF12 FGF17 FGF2 FGF22 FGF7 FGFR1 FGFR2 FLNB FLNC FOS GADD45A GADD45G GNA12 GNG12 HRAS IL1A IL1B IL1R1 IL1R2 JMJD7-PLA2G4B JUN JUND KRAS LAMTOR3 MAP2K1 MAP2K3 MAP2K4 MAP2K5 MAP2K7 MAP3K1 MAP3K11 MAP3K13 MAP3K14 MAP3K2 MAP3K3 MAP3K4 MAP3K5 MAP3K6 MAP4K1 MAP4K3 MAP4K4 MAPK1 MAPK10 MAPK11 MAPK12 MAPK3 MAPK7 MAPK8 MAPK8IP1 MAPK8IP2 MAPK8IP3 MAPK9 MAPKAPK2 MAPT MAX MECOM MKNK1 MKNK2 MRAS NF1 NFATC4 NFKB1 NFKB2 NLK NR4A1 NTF3 NTRK2 PAK1 PDGFRA PDGFRB PLA2G10 PLA2G12A PLA2G1B PLA2G2A PLA2G2F PLA2G3 PLA2G4A PLA2G6 PPM1A PPM1B PPP3CA PPP3CB PPP3R1 PPP5C PRKACA PRKACB PRKCA PRKCB PRKCG PRKX PTPN7 PTPRR RAC2 RAC3 RAF1 RAP1A RAP1B RASA2 RASGRF2 RASGRP1 RASGRP2 RASGRP3 RELB RRAS RRAS2 SOS1 SOS2 SRF STK3 STMN1 TAB2 TAOK1 TAOK2 TAOK3 TGFB1 TGFB2 TGFB3 TGFBR1 TNF TP53
